Gene lists read by software from the paper's tables and supplementary files (Rummagene). Names were converted to human gene symbols, whatever the organism studied; row order is not kept.

Genes (5): GAPDH, KPNB1, NLGN3, USP7, YBX1
Column: 13046_2024_2954_MOESM6_ESM.docx-0-Gene_Name

Genes (486): ABAT, ABCA12, ABCA3, ABCB6, ABCC2, ABCC6, ACSL5, ADAM28, ADAMTS1, ADAMTS15, ADPRHL1, AFAP1L2, AGT, AKAP6, AKR1B15, AKR1C3, ALDH1A2, ALDOC, ALPK2, AMBP, ANGPT1, ANK3, ANKRD52, ANXA8, ANXA9, APBB1IP, APLN, APOBEC3G, APOE, APOL3, AQP1, ARC, ARHGAP19, ARHGAP4, ARHGEF17, ARL15, ARMH1, ARTN, ASAP3, ASB2, ASGR1, ASIC1, ATOH8, ATP1A2, ATP8B4, AURKB, BCL11B, BFSP1, BICD2, BIRC5, BMF, BMP4, BNIP3, BST2, BTBD19, C11orf21, C1orf54, C3AR1, C5AR1, CA9, CACNB4, CACNG8, CALCRL, CAMK2A, CAND2, CCDC102B, CCL2, CCL3, CCN4, CCNA2, CCNF, CCNG2, CCR1, CD248, CDC25A, CDCA5, CDCA8, CDK14, CDK15, CDK18, CDT1, CEMIP, CEND1, CENPI, CEP128, CEP55, CES4A, CFAP96, CFI, CGNL1, CH25H, CHD7, CIMAP1C, CISH, CLCNKA, CLIC3, CLSTN2, COL4A2, COL9A2, CPA4, CRABP2, CRISPLD2, CSDC2, CSF2, CSRP3, CTRB1, CTRB2, CTSW, CXCL14, CXXC4, CYP17A1, CYP2E1, CYP4X1, CYTH4, CYTIP, DBH, DBP, DCAF4L1, DDIT4, DDN, DEPP1, DEPTOR, DIAPH3, DLGAP1, DLX6, DMBT1, DMPK, DNAAF3, DNAH1, DNAJC12, DYRK1B, EBI3, EDIL3, EFEMP1, EGLN3, ELAPOR1, ELF5, ELOVL3, EPB41L5, EPHB1, ERMN, ESPL1, EXOC3L1, EXTL1, F2RL2, FAIM2, FAM107A, FAM110A, FAM13C, FAM162A, FAM53A, FANK1, FAXDC2, FBLN1, FEZF1, FGF18, FIBIN, FILIP1L, FOLR1, FOSB, FPR1, FRAT1, FRMD7, FSCN2, G0S2, GABRQ, GALNT15, GAS2L3, GASK1B, GBP2, GBP5, GCGR, GCLC, GDF5, GDPD1, GGT5, GINS2, GLI1, GPBAR1, GPR146, GPR155, GPR174, GPR3, GPRC5C, GRIA3, GRIP2, GRM1, GXYLT1, HAS2, HEG1, HES1, HHIPL2, HK2, HLA-DMA, HLA-DMB, HLA-DQB1, HOGA1, HPD, HR, HSPB3, HSPB7, HSPG2, IER2, IFIT1, IFIT2, IFITM10, IGFBP5, IGFN1, IL12RB2, IL21R, IL34, IL6, INMT, INPP1, IP6K3, IQCN, IRAG1, ITGA11, ITPRIP, JAKMIP3, JPH2, KBTBD3, KBTBD8, KCNAB2, KCNB1, KCND1, KCND2, KCNE3, KCNE4, KCNIP3, KCNT2, KLF17, KLF6, KLHL14, KLRC2, KPNB1, KRTAP1-5, LAPTM5, LAYN, LDB3, LFNG, LGALS9, LIMS2, LMO1, LMOD1, LOXL1, LOXL4, LRRC17, MAF, MAML3, MAP2, MAP7D2, MAPK10, MCF2, MDH1B, MEFV, MEGF6, MEX3D, MGAT5B, MINDY1, MKI67, MKNK2, MMP28, MRGPRE, MRGPRF, MRO, MTUS1, MTUS2, MX2, MXRA8, MYBL2, MYBPH, MYC, MYH15, MYLK2, MYO3B, MYO5C, NATD1, NAV2, NDRG1, NECAB2, NFE2, NIM1K, NLGN3, NOLC1, NOXA1, NR4A1, NREP, NRXN2, NRXN3, NTNG2, NUAK2, NUDT18, NUP210, NXNL2, NYAP1, OAS1, OLFML3, ORC1, OTOGL, OTULINL, OVGP1, P2RX6, P2RY6, P3H2, P4HA1, PADI3, PADI4, PALM2AKAP2, PAMR1, PCDH18, PDE1C, PDGFRB, PDK1, PECAM1, PFKFB3, PFKFB4, PHYKPL, PIK3C2B, PIK3IP1, PIK3R3, PIMREG, PIP5KL1, PKP3, PLA2G4C, PLAAT4, PLCG2, PLOD2, PLPPR4, PLXDC1, PODXL, POLN, PPARGC1A, PPFIA4, PPL, PPP2R2B, PRR11, PRR5L, PRRT1, PSD4, PSMC3IP, PYROXD2, RAB11FIP1, RAB7B, RANBP3L, RASSF1, RASSF9, REEP6, REPS2, RGPD6, RNF150, ROS1, RPTN, RRAD, RSPO3, RTL3, RTN4R, RTP4, S100A3, S100A4, SAA1, SAA2, SAMD11, SCARF1, SCARF2, SCD, SCD5, SCG5, SCN1A, SCN3A, SCNN1A, SEMA3B, SERPINA6, SESN3, SH2D5, SHOC1, SLC12A5, SLC12A8, SLC15A3, SLC16A12, SLC16A3, SLC1A3, SLC22A17, SLC24A4, SLC26A9, SLC29A2, SLC2A1, SLC2A12, SLC2A5, SLC38A3, SLC38A4, SLC43A1, SLC43A2, SLC7A5, SLCO2B1, SLITRK3, SMAD6, SNAI3, SNAP25, SOCS1, SOCS2, SOST, SP6, SPAG4, SPDYE6, SPRY1, SPRY4, SPTB, SRGAP3, SRGN, ST8SIA5, STARD10, STARD4, STAT4, STING1, STX1B, SULT1A1, SYNPO, SYT15, SYT15B, SYTL2, SYTL5, TAF7L, TCAF2, TDO2, TENM2, TENT5B, TENT5C, TES, TFPI2, THBS1, THRA, TIGD4, TLCD2, TMEM119, TMEM123, TMEM178B, TMEM229B, TMEM45A, TMOD1, TNFAIP2, TNFRSF11B, TNFRSF9, TNIP3, TNXB, TPD52L1, TPX2, TRAIP, TRANK1, TRIB3, TRIM29, TRIM34, TRIM54, TRNP1, TRPM3, TSPAN15, TSPAN32, TUB, TXNIP, UNC13A, VASN, VSIR, WDR62, WFDC10B, WFDC3, WNT10B, XCR1, YPEL2, ZBED4, ZC3H12D, ZDHHC18, ZNF107, ZNF256, ZNF267, ZNF367, ZNF404, ZNF423, ZNF425, ZNF467, ZNF497, ZNF616, ZNF678, ZNF721, ZNF843, ZP1, ZSWIM5
Column: 13046_2024_2954_MOESM8_ESM.docx-0-gene_id

Genes (487): ABAT, ABCA12, ABCA3, ABCB6, ABCC2, ABCC6, ACSL5, ADAM28, ADAMTS1, ADAMTS15, ADPRHL1, AFAP1L2, AGT, AKAP6, AKR1B15, AKR1C3, ALDH1A2, ALDOC, ALPK2, AMBP, ANGPT1, ANK3, ANKRD52, ANXA8, ANXA9, APBB1IP, APLN, APOBEC3G, APOE, APOL3, AQP1, ARC, ARHGAP19, ARHGAP4, ARHGEF17, ARL15, ARMH1, ARTN, ASAP3, ASB2, ASGR1, ASIC1, ATOH8, ATP1A2, ATP8B4, AURKB, BCL11B, BFSP1, BICD2, BIRC5, BMF, BMP4, BNIP3, BST2, BTBD19, C11orf21, C1orf54, C3AR1, C5AR1, CA9, CACNB4, CACNG8, CALCRL, CAMK2A, CAND2, CCDC102B, CCL2, CCL3, CCN4, CCNA2, CCNF, CCNG2, CCR1, CD248, CDC25A, CDCA5, CDCA8, CDK14, CDK15, CDK18, CDT1, CEMIP, CEND1, CENPI, CEP128, CEP55, CES4A, CFAP96, CFI, CGNL1, CH25H, CHD7, CIMAP1C, CISH, CLCNKA, CLIC3, CLSTN2, COL4A2, COL9A2, CPA4, CRABP2, CRISPLD2, CSDC2, CSF2, CSRP3, CTRB1, CTRB2, CTSW, CXCL14, CXXC4, CYP17A1, CYP2E1, CYP4X1, CYTH4, CYTIP, DBH, DBP, DCAF4L1, DCAF5, DDIT4, DDN, DEPP1, DEPTOR, DIAPH3, DLGAP1, DLX6, DMBT1, DMPK, DNAAF3, DNAH1, DNAJC12, DYRK1B, EBI3, EDIL3, EFEMP1, EGLN3, ELAPOR1, ELF5, ELOVL3, EPB41L5, EPHB1, ERMN, ESPL1, EXOC3L1, EXTL1, F2RL2, FAIM2, FAM107A, FAM110A, FAM13C, FAM162A, FAM53A, FANK1, FAXDC2, FBLN1, FEZF1, FGF18, FIBIN, FILIP1L, FOLR1, FOSB, FPR1, FRAT1, FRMD7, FSCN2, G0S2, GABRQ, GALNT15, GAS2L3, GASK1B, GBP2, GBP5, GCGR, GCLC, GDF5, GDPD1, GGT5, GINS2, GLI1, GPBAR1, GPR146, GPR155, GPR174, GPR3, GPRC5C, GRIA3, GRIP2, GRM1, GXYLT1, HAS2, HEG1, HES1, HHIPL2, HK2, HLA-DMA, HLA-DMB, HLA-DQB1, HOGA1, HPD, HR, HSPB3, HSPB7, HSPG2, IER2, IFIT1, IFIT2, IFITM10, IGFBP5, IGFN1, IL12RB2, IL21R, IL34, IL6, INMT, INPP1, IP6K3, IQCN, IRAG1, ITGA11, ITPRIP, JAKMIP3, JPH2, KBTBD3, KBTBD8, KCNAB2, KCNB1, KCND1, KCND2, KCNE3, KCNE4, KCNIP3, KCNT2, KLF17, KLF6, KLHL14, KLRC2, KPNB1, KRTAP1-5, LAPTM5, LAYN, LDB3, LFNG, LGALS9, LIMS2, LMO1, LMOD1, LOXL1, LOXL4, LRRC17, MAF, MAML3, MAP2, MAP7D2, MAPK10, MCF2, MDH1B, MEFV, MEGF6, MEX3D, MGAT5B, MINDY1, MKI67, MKNK2, MMP28, MRGPRE, MRGPRF, MRO, MTUS1, MTUS2, MX2, MXRA8, MYBL2, MYBPH, MYC, MYH15, MYLK2, MYO3B, MYO5C, NATD1, NAV2, NDRG1, NECAB2, NFE2, NIM1K, NLGN3, NOLC1, NOXA1, NR4A1, NREP, NRXN2, NRXN3, NTNG2, NUAK2, NUDT18, NUP210, NXNL2, NYAP1, OAS1, OLFML3, ORC1, OTOGL, OTULINL, OVGP1, P2RX6, P2RY6, P3H2, P4HA1, PADI3, PADI4, PAK6, PALM2AKAP2, PAMR1, PCDH18, PDE1C, PDGFRB, PDK1, PECAM1, PFKFB3, PFKFB4, PHYKPL, PIK3C2B, PIK3IP1, PIK3R3, PIMREG, PIP5KL1, PKP3, PLA2G4C, PLAAT4, PLCG2, PLOD2, PLPPR4, PLXDC1, PODXL, POLN, PPARGC1A, PPFIA4, PPL, PPP2R2B, PRR11, PRR5L, PRRT1, PSD4, PSMC3IP, PYROXD2, RAB11FIP1, RAB7B, RANBP3L, RASSF1, RASSF9, REEP6, REPS2, RGPD6, RNF150, ROS1, RPTN, RRAD, RSPO3, RTL3, RTN4R, RTP4, S100A3, S100A4, SAA1, SAA2, SAMD11, SCARF1, SCARF2, SCD, SCD5, SCG5, SCN1A, SCN3A, SCNN1A, SEMA3B, SERPINA6, SESN3, SH2D5, SHOC1, SLC12A5, SLC12A8, SLC15A3, SLC16A12, SLC16A3, SLC1A3, SLC22A17, SLC24A4, SLC26A9, SLC29A2, SLC2A1, SLC2A12, SLC2A5, SLC38A3, SLC38A4, SLC43A1, SLC43A2, SLC7A5, SLCO2B1, SLITRK3, SMAD6, SNAI3, SNAP25, SOCS1, SOCS2, SOST, SP6, SPAG4, SPDYE6, SPRY1, SPRY4, SPTB, SRGAP3, SRGN, ST8SIA5, STARD10, STARD4, STAT4, STING1, STX1B, SULT1A1, SYNPO, SYT15, SYTL2, SYTL5, TAF7L, TCAF2, TDO2, TENM2, TENT5B, TENT5C, TES, TFPI2, THBS1, THRA, TIGD4, TLCD2, TMEM119, TMEM123, TMEM178B, TMEM229B, TMEM45A, TMOD1, TNFAIP2, TNFRSF11B, TNFRSF9, TNIP3, TNXB, TPD52L1, TPX2, TRAIP, TRANK1, TRIB3, TRIM29, TRIM34, TRIM54, TRNP1, TRPM3, TSPAN15, TSPAN32, TUB, TXNIP, UNC13A, VASN, VSIR, WDR62, WFDC10B, WFDC3, WNT10B, XCR1, YPEL2, ZBED4, ZC3H12D, ZDHHC18, ZNF107, ZNF256, ZNF267, ZNF367, ZNF404, ZNF423, ZNF425, ZNF467, ZNF497, ZNF616, ZNF678, ZNF721, ZNF843, ZP1, ZSWIM5
Column: 13046_2024_2954_MOESM8_ESM.docx-0-gene_name

Paper: PMC11040697
